Paper: PMC12436998 (part 6 of 6)
Source: Rummagene, which extracts columns of genes from supplementary tables. Genes are given as human symbols even where the study used another organism, and not in the table's order.

Column: GLIA-73-2167-s010.xlsx-STab14-AxD_DEGs_AWxDS-Unnamed_25
Genes (952): AAK1, ABCA1, ABCB4, ABCG1, ABCG2, ABHD12B, ACADL, ACER3, ACKR3, ACP3, ACSF2, ACSL4, ACTN4, ADAMTS1, ADAMTS18, ADD2, ADGRG1, ADGRG6, ADGRV1, AFAP1, AFAP1L2, AFF2, AGPAT3, AGPAT5, AHDC1, AHNAK, AK4, ALAD, ALDH4A1, ALMS1, ALPK2, AMER2, AMOT, AMOTL1, AMOTL2, AMPH, ANK3, ANKH, ANKMY2, ANKRD1, ANKRD18B, ANKRD36C, ANKS1A, ANXA1, ANXA11, ANXA2, ANXA3, ANXA4, ANXA9, AP1S1, ARHGAP10, ARHGAP18, ARHGAP24, ARHGAP27, ARHGAP28, ARHGAP29, ARHGAP32, ARHGAP8, ARHGDIB, ARID3A, ARID5B, ARL4C, ARSD, ASAP1, ASS1, ATG9B, ATOSA, ATP10D, ATP1A1, ATP1A2, ATP2B1, ATP2B4, ATP2C2, ATP6V0A4, ATP6V1C2, ATP6V1H, ATP7B, B3GAT2, B4GALT1, BAG3, BAMBI, BCAM, BCAR1, BCL6, BIK, BIN1, BMERB1, BMF, BMP4, BMPR2, BNIPL, BST2, BTBD17, BTG2, C11orf96, C1orf105, C1orf115, C2orf72, C6orf141, CA12, CA2, CA5B, CAB39L, CACNA1A, CACNA1C, CACNG4, CADM1, CALB2, CALD1, CAMK2D, CAMK2N1, CAPN2, CAPN6, CASZ1, CAVIN1, CBX6, CCBE1, CCDC120, CCDC136, CCDC181, CCDC186, CCDC3, CCDC69, CCDC71L, CCDC88A, CCKBR, CCND3, CCNG2, CCR7, CD47, CD55, CD99, CDC42EP1, CDC42SE1, CDC50A, CDC50B, CDH1, CDH2, CDH3, CDK14, CDK5R1, CDKN1C, CDX2, CEBPA, CEBPB, CEBPD, CELF5, CELSR2, CFAP91, CGA, CGN, CHMP4C, CHN2, CHPF2, CHST15, CITED2, CITED4, CLCN5, CLDN1, CLDN10, CLDN4, CLIC5, CLIP1, CLOCK, CNIH3, CNKSR2, CNTNAP2, CNTNAP3, CNTRL, COBL, COBLL1, COL12A1, COL1A1, COL3A1, COL5A1, COL5A2, COL9A1, COL9A2, COLEC12, COMT, CORO2A, CPE, CPM, CPVL, CRB2, CREB3L2, CREB5, CREG1, CRIM1, CRTC3, CSF2RA, CSRNP1, CSRP1, CTHRC1, CTNNA2, CTSH, CTSL, CTSO, CTSV, CTTNBP2, CXCL14, CXXC4, CYP11A1, CYP19A1, CYP1B1, CYP26A1, DAB2, DACH1, DACT1, DAG1, DBI, DCAF6, DCN, DCUN1D4, DEPP1, DGKH, DIO2, DKK3, DLC1, DLG2, DLGAP4, DLK1, DLX3, DLX5, DLX6, DNAJC1, DNAJC15, DNAJC6, DOCK9, DOK4, DPPA3, DPYSL3, DPYSL5, DRC11, DSC2, DSP, DUSP5, DUSP6, DUSP9, DYSF, DZIP1, EDNRB, EFHD1, EFNA1, EFNA5, EFR3B, EGFR, ELF1, ELF3, ELMO1, EMILIN2, EMP2, EMX2, ENO2, ENPEP, ENTPD4, EPAS1, EPB41L3, EPHA7, EPHB3, EPHB6, EPN3, EPSTI1, ERBB3, ERRFI1, ESRRG, ESYT2, ETV3, EXPH5, EYA1, EYA2, EZR, FADS1, FAM107B, FAM110A, FAM110B, FAM114A1, FAM131B, FAM184A, FAM20A, FAM216A, FAM227A, FAM43A, FAM89A, FBLN1, FBN1, FBN2, FDX1, FEZ2, FEZF1, FGF19, FGFBP3, FGFR3, FHDC1, FHIP2A, FILIP1, FN1, FNIP2, FOXB1, FOXO4, FOXO6, FREM1, FREM2, FRRS1L, FRZB, FSD1L, FSTL1, FURIN, FUT4, FUT8, FYB1, FZD3, FZD4, FZD5, FZD6, GAB2, GABRP, GADD45A, GADD45G, GALNT6, GALT, GARIN1B, GAS1, GAS7, GATA2, GATA3, GATA5, GCLM, GCM1, GDF15, GDF6, GGH, GLA, GLB1, GLIPR2, GLTP, GM2A, GNB2, GNPNAT1, GPR157, GPR37, GPRC5A, GPRC5C, GRB7, GREM2, GRHL1, GRHL2, GRHL3, GSDME, GSTK1, GSTM3, GSTO1, GUCY1A1, H1-3, H4C3, HAND1, HAPLN1, HDHD3, HERPUD1, HESX1, HEY1, HIC2, HID1, HLTF, HMGCS1, HMOX1, HMX1, HOPX, HOXA1, HOXB1, HOXB2, HPGD, HSPB1, HSPB8, HSPG2, ID1, ID2, ID3, ID4, IFI16, IFI6, IFITM2, IGDCC3, IGFBP3, IGFBP7, IGSF3, IL10RB, IL1R1, IL6ST, ILDR2, INHBA, IQANK1, IRX3, ISL1, ISYNA1, ITGB1, ITM2C, ITSN2, JCAD, JDP2, JUP, KALRN, KANK1, KANK4, KBTBD11, KCNJ13, KCNK1, KCNK10, KCNK12, KCNMA1, KCNN3, KCTD12, KDM6B, KIAA0040, KIAA1217, KIF13B, KIF15, KIF16B, KIF26B, KIF5A, KIF5C, KLF5, KLF6, KLF8, KRT18, KRT19, KRT23, KRT7, KRT8, LAMA5, LAMB2, LAMP2, LASP1, LATS2, LCP1, LDHA, LEFTY1, LEFTY2, LEPROT, LFNG, LGALS3, LHFPL2, LHFPL6, LHX2, LIFR, LIMA1, LIMCH1, LMNA, LMO3, LMO4, LMOD2, LNX1, LPAR4, LPGAT1, LRATD2, LRCH1, LRIG1, LRP1, LRP10, LRRC1, LRRC32, LRRC49, LRRC4C, LRRN1, LSAMP, LUM, LYN, LYPD3, LYPD6, LYPD6B, MAB21L2, MAB21L3, MAFB, MAFF, MAGED1, MAGI3, MAN1A1, MAN1A2, MANBA, MAP1A, MAP2, MAP3K5, MAP4K1, MAPK10, MARK1, MARK2, MAST4, MBNL2, MBNL3, MCAM, MDK, MED12L, MEIS1, MEIS2, METRN, METRNL, MFAP5, MGAT3, MICALL1, MIDEAS, MITF, MLPH, MME, MMP14, MOB3B, MORN3, MOSPD1, MPC2, MPP1, MPZL1, MSMO1, MSX1, MSX2, MTMR10, MTMR6, MTUS1, MTUS2, MUC15, MVD, MX1, MXD1, MXI1, MXRA5, MXRA8, MYADM, MYCL, MYEF2, MYH9, MYL12B, MYLK3, MYO3B, MYO5B, MYO6, MYOF, MYORG, NABP1, NAGK, NAV2, NAXD, NBEA, NDRG1, NDRG2, NDRG4, NECTIN1, NECTIN2, NECTIN4, NEDD9, NEFM, NEGR1, NEK5, NELL2, NET1, NETO2, NEURL1, NFIL3, NFKBIA, NHERF1, NID2, NIN, NMNAT2, NNAT, NODAL, NOG, NOVA1, NR2F1, NRG1, NRIP1, NRK, NRP1, NRXN3, NTRK2, NTS, NUDT10, NUDT4, OBSL1, OLFML3, OPHN1, OPTN, OSBPL5, OSBPL9, OTX1, OVOL1, OVOL2, P2RY6, P3H3, PAK6, PALLD, PAPPA, PAPPA2, PAQR8, PARVA, PATJ, PAX6, PCDH17, PCDH7, PCDH9, PCGF3, PCLO, PDCD4, PDLIM2, PDZD2, PDZRN3, PEDS1, PEF1, PELI1, PELI3, PERP, PGCKA1, PGF, PGM2, PHACTR1, PHLDA1, PID1, PIEZO1, PIEZO2, PIF1, PITPNA, PKP2, PKP3, PLA2G2A, PLCE1, PLD3, PLEKHA6, PLEKHB1, PLEKHG4B, PLEKHG5, PLK2, PLOD2, PLXNA2, PMP22, PNMA2, PNMA8A, PNPLA3, POU3F1, POU4F1, PPARD, PPARG, PPFIBP1, PPFIBP2, PPM1L, PPP1R13B, PPP1R13L, PPP1R15A, PPP1R2, PRAG1, PRICKLE2, PRKCE, PRKCH, PRKD1, PRLR, PRR15, PRRG4, PRRT2, PRSS12, PRSS8, PRXL2A, PSD3, PSD4, PSTPIP2, PTCHD1, PTK2B, PTMS, PTPRD, PTPRF, PTPRM, PTPRS, PTPRZ1, PTS, PWWP2B, PXDC1, PXN, RAB11FIP1, RAB17, RAB25, RAB31, RALBP1, RAMP1, RAPGEF1, RARRES2, RASGEF1B, RASGRF1, RAX, RBBP8NL, RBM42, RBM47, RBMS1, RCOR1, RCOR2, REEP1, REXO2, RFLNA, RGL2, RGL3, RGS16, RGS5, RHOB, RHOBTB2, RHOBTB3, RHOC, RIN3, RIPOR1, RIPOR2, RIPPLY3, RNF149, RNF217, RNF43, RREB1, RSPO3, RUBCNL, RYR2, S100A11, S100A13, S100A16, S100A6, SACS, SAMD11, SAMD4A, SAP30, SAT1, SATB1, SBSPON, SCARA3, SCML4, SCUBE3, SCYL1, SDC4, SDK1, SECISBP2L, SELENOP, SELENOT, SEMA3A, SEMA3C, SEMA3D, SEMA6D, SEPTIN8, SERINC2, SERPINB9, SERTAD2, SESN3, SFRP1, SFRP2, SGK1, SGPP1, SH2D4A, SH3BGRL2, SH3BP5, SH3GLB2, SH3KBP1, SHANK2, SHB, SIAH2, SIRAL2, SIX3, SIX6, SKAP2, SLC12A2, SLC13A4, SLC15A1, SLC20A2, SLC22A23, SLC22A5, SLC2A3, SLC35D1, SLC35F2, SLC35F6, SLC37A1, SLC38A7, SLC3A2, SLC40A1, SLC41A3, SLC43A2, SLC44A2, SLC7A2, SLC7A3, SLC7A5, SLC7A8, SLC8A1, SLC9A1, SLCO2A1, SLFN5, SLIT3, SMAD6, SMAD7, SMAGP, SMARCA2, SMTNL2, SNX18, SNX2, SNX24, SOCS3, SOWAHA, SOWAHC, SOX11, SOX12, SOX7, SOX9, SP6, SPARC, SPATS2L, SPHK1, SPIN4, SPINT1, SPINT2, SPNS2, SPOPL, SPPL2A, SPRY1, SPSB1, SPSB4, SPTSSB, SQLE, SSTR2, ST14, ST3GAL1, STAP2, STARD9, STC1, STEAP3, STOM, STRA6, STS, STX2, SULF2, SVEP1, SVIL, SYDE2, SYNDIG1, SYNGR2, SYNJ2, SYT1, SYT11, SYT7, SYTL2, TACC1, TACSTD2, TAGLN2, TANC1, TANC2, TAX1BP3, TBC1D1, TBX2, TBX3, TCEAL9, TCIM, TDRP, TEAD3, TENM4, TENT5A, TES, TFAP2A, TFAP2B, TFAP2C, TFCP2L1, TFEB, TGFBI, TGM2, THBS1, THSD7A, TIMP3, TINAGL1, TINCR, TJP3, TLCD2, TLCD3B, TMBIM1, TMC5, TMC6, TMCC3, TMEM106C, TMEM132E, TMEM154, TMEM169, TMEM51, TMEM54, TMPRSS13, TMPRSS2, TMSB15A, TNFAIP3, TNFRSF19, TNFRSF1B, TNNT1, TNNT2, TNS3, TOM1L2, TOX3, TPD52L1, TPM1, TRAF4, TRIM5, TRIM55, TRIML2, TRIOBP, TRMT9B, TSC22D1, TSC22D4, TSPAN11, TSPAN15, TTYH1, TUFT1, TWIST1, TXNIP, TYRO3, UBALD2, UBASH3B, UBE2J1, UNC5C, UPK2, USP25, USP43, VAMP8, VAT1L, VCAN, VGLL1, VTCN1, WASF3, WDR35, WDR45, WDR54, WDR86, WIPF1, WIPI1, WLS, WNT4, WNT6, WSCD1, WWC3, WWTR1, XAGE2, YAP1, YIPF2, YPEL2, YPEL3, YPEL5, ZBTB16, ZBTB7C, ZDHHC5, ZEB1, ZEB2, ZFHX3, ZFHX4, ZIC1, ZIC2, ZIC5, ZNF350, ZNF440, ZNF521, ZNF552, ZNF569, ZNF703, ZNF750, ZNRF2, ZSWIM8

Column: GLIA-73-2167-s010.xlsx-STab14-AxD_DEGs_AWxDS-Unnamed_27
Genes (1462): AADAT, AAK1, ABCB4, ABCG2, ABHD12B, ABLIM1, ABLIM3, ABTB2, ACAA1, ACACA, ACADVL, ACER3, ACKR2, ACKR3, ACOT7, ACOX3, ACP2, ACP3, ACSF2, ACSM3, ACTC1, ACTN4, ACVR2A, ADA, ADAM19, ADAM28, ADAMTS1, ADAMTS18, ADAMTS2, ADAMTS20, ADAMTS6, ADAMTS9, ADAMTSL4, ADAT2, ADCK2, ADD2, ADGRE5, ADGRG1, ADGRG6, ADGRL1, ADGRV1, AFAP1, AFAP1L2, AFF2, AFF3, AGPAT3, AHDC1, AHNAK, AK4, AKAP1, AKAP17A, ALAD, ALAS1, ALCAM, ALDH3A2, ALDOC, ALOX15, ALPK2, ALX1, AMER2, AMOT, AMOTL1, AMOTL2, ANK2, ANK3, ANKMY2, ANKRD1, ANKRD33B, ANKS1A, ANO6, ANTXR2, ANXA1, ANXA11, ANXA2, ANXA3, ANXA4, ANXA5, ANXA9, AP5S1, APBA2, APOBEC3C, ARFGEF3, ARHGAP10, ARHGAP18, ARHGAP24, ARHGAP28, ARHGAP29, ARHGAP31, ARHGAP45, ARHGAP8, ARHGDIA, ARHGDIB, ARHGEF12, ARHGEF17, ARID3A, ARID5B, ARL8B, ARPC5, ARRB2, ARSD, ASAP1, ASPNAT, ASRGL1, ASXL3, ATCAY, ATF3, ATF6, ATG2A, ATP10D, ATP11A, ATP1A4, ATP1B1, ATP2B1, ATP2B4, ATP6V1C2, ATXN1, AUTS2, AVPI1, B4GALT1, BACE1, BACH2, BAG3, BAMBI, BCAR1, BCL2, BDKRB2, BEND6, BIK, BMERB1, BMP1, BMPR2, BNC1, BNIPL, BRI3, BRSK2, BST2, BTBD6, BTG1, BTG2, BZW2, C11orf96, C12orf75, C14orf132, C1QTNF1, C1QTNF6, C1orf115, C2orf72, C3orf52, C6orf141, CA12, CA5B, CAB39L, CACNA1A, CACNA1C, CACNG7, CADM1, CALB2, CALCB, CALD1, CAMK1D, CAMK1G, CAMK2D, CAMK2N1, CAMKV, CANT1, CAP2, CAPG, CAPN12, CAPN2, CAPN6, CAPNS1, CAVIN1, CBLB, CCBE1, CCDC120, CCDC136, CCDC138, CCDC3, CCDC6, CCDC68, CCDC69, CCDC92, CCDC93, CCKBR, CCND1, CCND3, CCNG2, CCR7, CCSER2, CD164, CD274, CD47, CD55, CD59, CD82, CD99, CDC20B, CDC42EP1, CDC42EP3, CDC42SE1, CDC50A, CDCA7, CDCA7L, CDH3, CDH5, CDH6, CDIP1, CDK2, CDK6, CDKN1A, CDKN1C, CDON, CDV3, CEBPA, CEBPB, CEBPD, CECR2, CELF5, CELSR2, CEMIP, CENPV, CENPX, CEP170B, CEP85L, CERCAM, CGA, CGN, CHCHD10, CHD3, CHMP3, CHN1, CHN2, CHRNA5, CHST15, CHST6, CKB, CLCN5, CLDN10, CLDN15, CLDN4, CLIC3, CLIP1, CLIP3, CLMP, CLN5, CLPB, CLTB, CMTR2, CNKSR2, CNKSR3, CNTN4, COBLL1, COG3, COL12A1, COL14A1, COL16A1, COL1A1, COL1A2, COL3A1, COL5A1, COL5A2, COL6A3, COLEC12, CORO2A, CPE, CPEB4, CPM, CPNE2, CPNE7, CPVL, CRABP1, CREB3, CREB3L1, CREB3L2, CREB5, CREBRF, CREG1, CRIM1, CRISPLD2, CRMP1, CRTC3, CRYBG2, CSF1R, CSF2RA, CSF3R, CSGALNACT1, CSRNP1, CSRP1, CST3, CTDSP1, CTHRC1, CTSA, CTSB, CTSC, CTSL, CTSV, CTTNBP2, CTXN1, CUL9, CXCL14, CYB5R1, CYP11A1, CYP19A1, CYP1B1, CYP26A1, CYP26C1, CYRIA, DAB2, DACT1, DACT2, DAG1, DAP, DBNDD1, DCAF6, DCN, DCTPP1, DCUN1D4, DDB2, DDIT3, DDX60L, DEGS1, DEPP1, DGKD, DIO2, DIO3, DLC1, DLGAP4, DLGAP5, DLX3, DLX5, DNAJB2, DNAJC1, DNAJC15, DNAJC3, DNMT3B, DOC2B, DOCK4, DOCK9, DOK4, DOP1B, DPPA3, DPPA4, DPYSL2, DPYSL5, DRAXIN, DRC11, DSC2, DSCC1, DSP, DTL, DTX3L, DUSP3, DUSP5, DUSP9, DVL3, DYNC1I1, DYSF, EDEM1, EDNRB, EEPD1, EFNA1, EFNB2, EGFR, EIF2B2, ELF1, ELF3, ELF4, ELMO1, ELMOD1, EMILIN2, EMP2, ENDOD1, ENDOU, ENO2, ENPEP, ENTPD4, EPAS1, EPB41L3, EPHB3, EPN3, EPS8L2, EPSTI1, ERP27, ERRFI1, ERVFRD-1, ERVV-1, ERVW-1, ESRRG, ESYT2, ETV1, ETV4, EXPH5, EYA1, EYA2, EZR, FADS1, FADS2, FAM107B, FAM110A, FAM110B, FAM114A1, FAM117B, FAM124A, FAM131B, FAM162A, FAM20C, FAM216A, FAM43A, FAM89A, FAM91A1, FANK1, FAR2, FBLN1, FBN2, FBRS, FBXL17, FBXO32, FBXW5, FCHO2, FDX1, FEZ1, FEZ2, FEZF1, FGD4, FGF18, FGFBP3, FHDC1, FHL1, FIBCD1, FILIP1, FILIP1L, FKBP5, FLNB, FLNC, FLRT3, FMR1, FN1, FNIP2, FOSL2, FOXO3, FOXO6, FRAT2, FREM1, FREM2, FRMD6, FRZB, FST, FSTL1, FURIN, FUT4, FUT8, FYB1, FZD3, FZD5, FZD6, FZD7, GAB2, GABBR1, GABRB3, GABRG3, GABRP, GADD45A, GADD45G, GALNT2, GALNT6, GALT, GAP43, GAS1, GAS7, GATA2, GATA3, GCM1, GDF11, GDF15, GDF3, GDF6, GDPD5, GEMIN5, GGA2, GLA, GLB1, GLI2, GM2A, GNA12, GNAS, GNE, GNG12, GNPNAT1, GNPTAB, GOLGA2, GOLGA3, GPC2, GPM6B, GPR153, GPR155, GPR157, GPR160, GPR19, GPR37, GPRC5A, GPRC5C, GPRIN2, GRAMD2B, GRHL1, GRHL2, GRIP1, GRN, GSDME, GSTK1, GSTM3, GTPBP3, GUCY1A1, GYG1, H2AJ, HAND1, HAPLN1, HDHD3, HDLBP, HECW2, HELLS, HEPH, HERC1, HERPUD1, HERPUD2, HES2, HES6, HESX1, HEXIM1, HEY1, HGSNAT, HHLA1, HIC2, HID1, HIP1, HLA-C, HLTF, HMGCS1, HMOX1, HNMT, HOPX, HOXA1, HOXB2, HOXB3, HOXB5, HPCAL1, HPGD, HSD17B1, HSD3B1, HSPB1, HSPB8, HSPG2, HTRA4, HUNK, IER3, IER5L, IFI16, IFI6, IFIT1, IFNGR1, IFRD1, IFT20, IGDCC3, IGF2, IGFBP3, IGFBP5, IGFBP7, IGFBPL1, IGSF3, IL1R1, IL6ST, INA, INHBA, INPPL1, INSIG1, INSL4, IRF1, IRF2BP2, IRX1, IRX2, IRX3, IRX4, ISG15, ISL1, ISOC2, ISYNA1, ITGA1, ITGA6, ITGA8, ITGA9, ITGB1, ITGB4, ITGB5, ITGB6, ITM2C, ITPKC, ITPRID2, ITPRIPL2, JARID2, JCAD, JDP2, JUN, JUND, JUP, KALRN, KANK1, KANK4, KAT2B, KAT7, KBTBD11, KCNMA1, KCNN4, KCNQ2, KCTD12, KDM4B, KDM6B, KHNYN, KIAA0040, KIAA1217, KIF11, KIF16B, KIF1A, KIF26A, KIF26B, KIF5C, KIFAP3, KLF3, KLF5, KLF6, KLF8, KRT16, KRT18, KRT19, KRT23, KRT7, KRT8, L2HGDH, LAMB1, LAMB2, LAMP2, LARGE2, LASP1, LATS2, LAYN, LCK, LCP1, LDHA, LEPROT, LGALS16, LGALS3, LGALS8, LGI2, LHFPL2, LHFPL4, LHFPL6, LHX5, LIFR, LIMA1, LIMCH1, LIMK2, LMBRD1, LMCD1, LMF2, LMNA, LMO3, LMOD2, LOC122539214, LPAR3, LPAR4, LPCAT2, LRATD1, LRATD2, LRCH1, LRIG1, LRP10, LRP2, LRP8, LRRC1, LRRC20, LRRC32, LRRC4, LRRC8B, LRRFIP1, LRRN4, LTBP1, LUM, LY6G6C, LYN, LYPD3, LYPD5, LYPD6, LYPD6B, MACIR, MACROH2A1, MAFB, MAFF, MAFK, MAGED1, MAGI3, MAK16, MALT1, MAML2, MAML3, MAN1A1, MAN1A2, MANBA, MAP1A, MAP3K5, MAPKBP1, MAST4, MATK, MATN2, MBD2, MBNL2, MBNL3, MCTP2, MED12L, MED13, MED15, MEGF10, MEIS1, MEIS2, MEIS3, MERTK, MET, METRN, METRNL, MFAP5, MFGE8, MFSD12, MGAT1, MGAT3, MICAL2, MICALL1, MICB, MID1, MID1IP1, MIDEAS, MITF, MLLT1, MLPH, MME, MMP14, MMP15, MMP2, MMP24OS, MOB3B, MORC4, MORN3, MPHOSPH9, MPP1, MPZL1, MRNIP, MROH1, MSMO1, MSX2, MTHFD2, MTMR10, MTR, MTUS1, MTUS2, MUC15, MX1, MXD1, MXD4, MXRA5, MXRA8, MYADM, MYBL1, MYCL, MYEF2, MYH9, MYL12B, MYL9, MYO1C, MYO5B, MYO6, MYOCD, MYOF, MYORG, NAA16, NABP1, NAGK, NALF2, NAV2, NCAN, NCOA3, NDNF, NDRG1, NEB, NECTIN1, NECTIN2, NECTIN3, NECTIN4, NEDD9, NEGR1, NEK5, NEK7, NET1, NETO2, NEURL1, NFAT5, NFE2L3, NFIL3, NFKB1, NFKBIA, NFYB, NHERF1, NHS, NHSL2, NIBAN2, NID2, NIPSNAP1, NKX3-1, NLN, NNAT, NNT, NOD1, NOG, NOS2, NOVA1, NPC2, NPNT, NPY, NQO2, NR2F2, NRIP1, NRK, NRP1, NRXN3, NTHL1, NTRK2, NUAK1, NUCB2, NUS1, OAS3, OBSL1, OLFM1, OLFML1, OLIG3, ONECUT2, OPHN1, OPN3, OPTN, OSBPL5, OSBPL9, OTUB2, OTX2, OVOL1, P2RY6, P3H2, P4HB, PACSIN2, PAICS, PALLD, PALS1, PAPPA2, PAQR8, PARD6B, PARVA, PBX3, PCDH17, PCDH9, PCMTD1, PCSK5, PCSK9, PDCD4, PDE3A, PDE4D, PDGFRB, PDIA5, PDK1, PDK4, PDLIM2, PDZD2, PDZRN3, PEA15, PEAR1, PEDS1, PEF1, PEG10, PERP, PFAS, PFKL, PFKP, PGAP4, PGCKA1, PGF, PGK1, PGM1, PGM2L1, PHF21B, PHLDA2, PHLDB2, PHLDB3, PHOSPHO1, PHYHIPL, PI4KA, PIAS2, PICALM, PID1, PIEZO1, PIF1, PIK3CD, PIK3R1, PIM3, PIMREG, PIPOX, PITPNA, PITX1, PKN1, PKP2, PKP3, PLCB1, PLCE1, PLD3, PLEK2, PLEKHA6, PLEKHB1, PLEKHF1, PLEKHG4B, PLK2, PLOD2, PLPP2, PLPP3, PLSCR5, PLXDC2, PLXNA2, PMP22, PNPLA3, POGLUT3, POLR1B, POSTN, POU2F2, POU3F1, PPARD, PPAT, PPFIBP1, PPFIBP2, PPP1R13L, PPP1R15A, PPP1R15B, PPP1R2, PPP2R2B, PPP3CC, PPT2, PRDM14, PRICKLE2, PRKCB, PRKCE, PRKCH, PRKCZ, PRKD1, PRLR, PROX1, PRPS1, PRR15, PRR9, PRRG4, PRRT2, PRSS12, PRSS23, PRSS8, PRTG, PSAP, PSD3, PSD4, PSIP1, PSTPIP2, PTGES, PTGIS, PTN, PTPN13, PTPRE, PTPRF, PTPRG, PTPRM, PTPRZ1, PTTG1, PTTG1IP, PWWP2A, PWWP2B, PXDC1, PXN, PYCR1, RAB11FIP1, RAB11FIP5, RAB17, RAB25, RAB31, RAB3B, RAB5B, RAI14, RAMP1, RAPGEF1, RASA1, RASAL2, RASGEF1B, RASGRF2, RAX, RBFOX3, RBM47, RBMS1, RBMS2, RBMS3, RCOR1, RCOR2, RDH10, RDX, REEP1, RELN, RET, RETREG1, REXO2, RFK, RGL2, RGMA, RGMB, RGS16, RGS4, RHOB, RHOBTB1, RHOBTB2, RHOBTB3, RHOC, RHOU, RIC8B, RIMS2, RIMS4, RIN2, RIN3, RIPOR1, RIPOR2, RIPPLY3, RND2, RND3, RNF103, RNF11, RNF130, RNF149, RNF157, RNF217, RNF43, RNH1, RPP25, RPS6KA4, RRAGD, RRAS, RRBP1, RREB1, RRP1B, RTL5, RTN2, RUNX1, RUNX1T1, RYR2, S100A10, S100A11, S100A13, S100A16, S100A6, S100P, SALL1, SALL2, SALL3, SALL4, SAMD4A, SAMHD1, SAT1, SATB1, SBDS, SBK1, SCAMP2, SCARA3, SCD, SCG5, SCML4, SCPEP1, SCUBE3, SCYL1, SDC1, SDC3, SDC4, SDCBP, SDCCAG8, SDK1, SEC61A1, SECISBP2L, SELENOM, SEMA3C, SEMA5A, SEMA6B, SEMA7A, SEPTIN3, SEPTIN8, SEPTIN9, SERINC2, SERPING1, SERTAD1, SERTAD2, SERTAD4, SESN2, SESN3, SETBP1, SETD7, SFRP2, SGK1, SGPP1, SH2D4A, SH3BGRL2, SH3BP5, SH3GLB2, SH3KBP1, SH3YL1, SHISA9, SIAH2, SIN3B, SIPA1L2, SIRAL2, SIRT2, SIRT7, SIX3, SKAP2, SLC12A2, SLC12A4, SLC13A4, SLC15A1, SLC16A6, SLC19A1, SLC20A2, SLC22A23, SLC22A5, SLC23A2, SLC27A6, SLC2A1, SLC2A11, SLC2A8, SLC30A2, SLC35B3, SLC35D2, SLC35F2, SLC35F6, SLC36A4, SLC38A1, SLC38A5, SLC3A2, SLC40A1, SLC43A2, SLC49A4, SLC4A7, SLC5A6, SLC6A8, SLC7A2, SLC7A4, SLC7A5, SLC7A7, SLC9A1, SLCO1A2, SLCO2A1, SLCO5A1, SLFN5, SLIT2, SLIT3, SLK, SLN, SMAGP, SMARCA2, SMIM24, SMPD1, SMTNL2, SMYD1, SNAI2, SNAP29, SNX14, SOCS3, SOCS6, SOD3, SORBS2, SORBS3, SOS2, SOWAHA, SOWAHC, SOX11, SOX2, SOX21, SOX7, SOX9, SP110, SP140L, SP4, SP6, SP8, SPAG17, SPARC, SPATS2L, SPC25, SPHK1, SPINT1, SPINT2, SPIRE2, SPNS2, SPOCK1, SPOPL, SPP1, SPPL2A, SPPL3, SPSB1, SPSB4, SPTAN1, SPTLC3, SQSTM1, SRC, SS18L2, SSH1, SSTR2, ST3GAL1, ST3GAL6, ST6GAL1, STAP2, STARD10, STARD13, STARD9, STAT1, STAT2, STAT6, STC1, STK10, STK33, STK40, STOM, STRA6, STS, STX17, STX5, SUCO, SULF2, SUN2, SUSD2, SVEP1, SVIL, SYBU, SYDE2, SYNGR3, SYNJ1, SYNJ2, SYNPO2, SYT1, SYT11, SYT2, SYT7, SYTL5, SYVN1, TAC3, TACC1, TACSTD2, TAGLN, TAGLN2, TANC1, TANC2, TANK, TAPBP, TAX1BP3, TBC1D1, TBC1D16, TBC1D2, TBC1D20, TBC1D5, TBCA, TBL1X, TBX15, TBX2, TBX3, TCAF1, TCEAL9, TCIM, TDRP, TEAD1, TEAD3, TENM4, TENT5A, TERF1, TES, TET1, TET2, TFAP2A, TFAP2B, TFAP2C, TFAP4, TFCP2L1, TFEB, TFPI, TFPI2, TGFBI, TGFBR2, TGFBR3, TGM2, THBS1, THBS2, THEM4, THRB, THSD7A, TIMP3, TINAGL1, TINCR, TJP2, TLCD2, TLCD3B, TLCD4, TLE4, TLN2, TMBIM1, TMC6, TMCC3, TMED5, TMEM106C, TMEM115, TMEM120A, TMEM132E, TMEM150C, TMEM154, TMEM177, TMEM179B, TMEM38A, TMEM51, TMEM54, TMEM88, TMEM92, TMSB15A, TMT1A, TMTC2, TMX4, TNC, TNFAIP1, TNFAIP2, TNFAIP3, TNFRSF19, TNFRSF1B, TNFRSF21, TNFSF15, TNNI3, TNNT1, TNNT2, TNS3, TOM1, TOM1L2, TOP1, TOX3, TPD52L1, TPM1, TRAK1, TREM1, TRIB3, TRIL, TRIM55, TRIM65, TRIM71, TRIML2, TRIOBP, TRPV2, TSC22D2, TSPAN15, TSPAN5, TTC3, TTC7B, TTYH1, TUBA1A, TUBA4A, TUBB2A, TUBB2B, TUFT1, TUT7, UBALD2, UBASH3B, UBE2J1, UBL3, UCHL1, ULK1, UNC5C, UNG, UPK2, UPP1, USO1, USP12, USP25, USP40, USP43, USP53, USP9X, UTF1, VAMP8, VASN, VAT1L, VGLL1, VPS28, VRTN, VSIG10, VSIR, VSNL1, VSTM2L, VTCN1, VWA5A, WASF3, WBP1L, WDR45, WDR86, WFDC2, WHAMM, WIPF1, WIPF3, WIPI1, WLS, WNK3, WNT5A, WNT6, WSCD1, WWC1, WWC3, WWTR1, XAGE2, YAF2, YAP1, YBX2, YIPF2, YIPF3, YPEL2, YPEL3, YPEL5, YY1AP1, ZBED6, ZBTB24, ZBTB3, ZBTB40, ZBTB7C, ZDHHC14, ZDHHC5, ZFHX2, ZFHX3, ZFP36L1, ZIC2, ZIC5, ZMIZ1, ZNF101, ZNF280B, ZNF398, ZNF423, ZNF44, ZNF440, ZNF48, ZNF503, ZNF580, ZNF611, ZNF641, ZNF703, ZNF704, ZNF706, ZNF750, ZNF770, ZNF814, ZNF83, ZNF850, ZSWIM8, ZYG11A, ZZEF1

Column: GLIA-73-2167-s010.xlsx-STab14-AxD_DEGs_AWxDS-Unnamed_34
Genes (1464): AADAT, AAK1, ABCB4, ABCG2, ABHD12B, ABLIM1, ABLIM3, ABTB2, ACAA1, ACACA, ACADVL, ACER3, ACKR2, ACKR3, ACOT7, ACOX3, ACP2, ACP3, ACSF2, ACSM3, ACTC1, ACTN4, ACVR2A, ADA, ADAM19, ADAM28, ADAMTS1, ADAMTS18, ADAMTS2, ADAMTS20, ADAMTS6, ADAMTS9, ADAMTSL4, ADAT2, ADCK2, ADD2, ADGRE5, ADGRG1, ADGRG6, ADGRL1, ADGRV1, AFAP1, AFAP1L2, AFF2, AFF3, AGPAT3, AHDC1, AHNAK, AK4, AKAP1, AKAP17A, ALAD, ALAS1, ALCAM, ALDH3A2, ALDOC, ALOX15, ALPK2, ALX1, AMER2, AMOT, AMOTL1, AMOTL2, ANK2, ANK3, ANKMY2, ANKRD1, ANKRD33B, ANKS1A, ANO6, ANTXR2, ANXA1, ANXA11, ANXA2, ANXA3, ANXA4, ANXA5, ANXA9, AP5S1, APBA2, APOBEC3C, ARFGEF3, ARHGAP10, ARHGAP18, ARHGAP24, ARHGAP28, ARHGAP29, ARHGAP31, ARHGAP45, ARHGAP8, ARHGDIA, ARHGDIB, ARHGEF12, ARHGEF17, ARID3A, ARID5B, ARL8B, ARPC5, ARRB2, ARSD, ASAP1, ASPNAT, ASRGL1, ASXL3, ATCAY, ATF3, ATF6, ATG2A, ATP10D, ATP11A, ATP1A4, ATP1B1, ATP2B1, ATP2B4, ATP6V1C2, ATXN1, AUTS2, AVPI1, B4GALT1, BACE1, BACH2, BAG3, BAMBI, BCAR1, BCL2, BDKRB2, BEND6, BIK, BMERB1, BMP1, BMPR2, BNC1, BNIPL, BRI3, BRSK2, BST2, BTBD6, BTG1, BTG2, BZW2, C11orf96, C12orf75, C14orf132, C1QTNF1, C1QTNF6, C1orf115, C2orf72, C3orf52, C6orf141, CA12, CA5B, CAB39L, CACNA1A, CACNA1C, CACNG7, CADM1, CALB2, CALCB, CALD1, CAMK1D, CAMK1G, CAMK2D, CAMK2N1, CAMKV, CANT1, CAP2, CAPG, CAPN12, CAPN2, CAPN6, CAPNS1, CAST, CAVIN1, CBLB, CCBE1, CCDC120, CCDC136, CCDC138, CCDC3, CCDC6, CCDC68, CCDC69, CCDC92, CCDC93, CCKBR, CCND1, CCND3, CCNG2, CCR7, CCSER2, CD164, CD274, CD47, CD55, CD59, CD82, CD99, CDC20B, CDC42EP1, CDC42EP3, CDC42SE1, CDC50A, CDCA7, CDCA7L, CDH3, CDH5, CDH6, CDIP1, CDK2, CDK6, CDKN1A, CDKN1C, CDON, CDV3, CEBPA, CEBPB, CEBPD, CECR2, CELF5, CELSR2, CEMIP, CENPV, CEP170B, CEP85L, CERCAM, CGA, CGN, CHCHD10, CHD3, CHMP3, CHN1, CHN2, CHRNA5, CHST15, CHST6, CKB, CLCN5, CLDN10, CLDN15, CLDN4, CLIC3, CLIP1, CLIP3, CLMP, CLN5, CLPB, CLTB, CMTR2, CNKSR2, CNKSR3, CNTN4, COBLL1, COG3, COL12A1, COL14A1, COL16A1, COL1A1, COL1A2, COL3A1, COL5A1, COL5A2, COL6A3, COLEC12, CORO2A, CPE, CPEB4, CPM, CPNE2, CPNE7, CPVL, CRABP1, CREB3, CREB3L1, CREB3L2, CREB5, CREBRF, CREG1, CRIM1, CRISPLD2, CRMP1, CRTC3, CRYBG2, CSF1R, CSF2RA, CSF3R, CSGALNACT1, CSRNP1, CSRP1, CST3, CTDSP1, CTHRC1, CTSA, CTSB, CTSC, CTSL, CTSV, CTTNBP2, CTXN1, CUL9, CXCL14, CYB5R1, CYP11A1, CYP19A1, CYP1B1, CYP26A1, CYP26C1, CYRIA, DAB2, DACT1, DACT2, DAG1, DAP, DBNDD1, DCAF6, DCN, DCTPP1, DCUN1D4, DDB2, DDIT3, DDX60L, DEGS1, DEPP1, DGKD, DIO2, DIO3, DLC1, DLGAP4, DLGAP5, DLX3, DLX5, DNAJB2, DNAJC1, DNAJC15, DNAJC3, DNMT3B, DOC2B, DOCK4, DOCK9, DOK4, DOP1B, DPPA3, DPPA4, DPYSL2, DPYSL5, DRAXIN, DRC11, DSC2, DSCC1, DSP, DTL, DTX3L, DUSP3, DUSP5, DUSP9, DVL3, DYNC1I1, DYSF, EDEM1, EDNRB, EEPD1, EFNA1, EFNB2, EGFR, EIF2B2, ELF1, ELF3, ELF4, ELMO1, ELMOD1, EMILIN2, EMP2, ENDOD1, ENDOU, ENO2, ENPEP, ENTPD4, EPAS1, EPB41L3, EPHB3, EPN3, EPS8L2, EPSTI1, ERP27, ERRFI1, ERVFRD-1, ERVV-1, ERVW-1, ESRRG, ESYT2, ETV1, ETV4, EXPH5, EYA1, EYA2, EZR, FADS1, FADS2, FAM107B, FAM110A, FAM110B, FAM114A1, FAM117B, FAM124A, FAM131B, FAM162A, FAM20C, FAM216A, FAM43A, FAM89A, FAM91A1, FANK1, FAR2, FBLN1, FBN2, FBRS, FBXL17, FBXO32, FBXW5, FCHO2, FDX1, FEZ1, FEZ2, FEZF1, FGD4, FGF18, FGFBP3, FHDC1, FHL1, FIBCD1, FILIP1, FILIP1L, FKBP5, FLNB, FLNC, FLRT3, FMR1, FN1, FNIP2, FOSL2, FOXO3, FOXO6, FRAT2, FREM1, FREM2, FRMD6, FRZB, FST, FSTL1, FURIN, FUT4, FUT8, FYB1, FZD3, FZD5, FZD6, FZD7, GAB2, GABBR1, GABRB3, GABRG3, GABRP, GADD45A, GADD45G, GALNT2, GALNT6, GALT, GAP43, GAS1, GAS7, GATA2, GATA3, GCM1, GDF11, GDF15, GDF3, GDF6, GDPD5, GEMIN5, GGA2, GLA, GLB1, GLI2, GM2A, GNA12, GNAS, GNE, GNG12, GNPNAT1, GNPTAB, GOLGA2, GOLGA3, GPC2, GPM6B, GPR153, GPR155, GPR157, GPR160, GPR19, GPR37, GPRC5A, GPRC5C, GPRIN2, GRAMD2B, GRHL1, GRHL2, GRIP1, GRN, GSDME, GSTK1, GSTM3, GTPBP3, GUCY1A1, GYG1, H2AJ, HAND1, HAPLN1, HDHD3, HDLBP, HECW2, HELLS, HEPH, HERC1, HERPUD1, HERPUD2, HES2, HES6, HESX1, HEXIM1, HEY1, HGSNAT, HHLA1, HIC2, HID1, HIP1, HLA-C, HLTF, HMGCS1, HMOX1, HNMT, HOPX, HOXA1, HOXB2, HOXB3, HOXB5, HPCAL1, HPGD, HSD17B1, HSD3B1, HSPB1, HSPB8, HSPG2, HTRA4, HUNK, IER3, IER5L, IFI16, IFI6, IFIT1, IFNGR1, IFRD1, IFT20, IGDCC3, IGF2, IGFBP3, IGFBP5, IGFBP7, IGFBPL1, IGSF3, IL1R1, IL6ST, INA, INHBA, INPPL1, INSIG1, INSL4, IRF1, IRF2BP2, IRX1, IRX2, IRX3, IRX4, ISG15, ISL1, ISOC2, ISYNA1, ITGA1, ITGA6, ITGA8, ITGA9, ITGB1, ITGB4, ITGB5, ITGB6, ITM2C, ITPKC, ITPRID2, ITPRIPL2, JARID2, JCAD, JDP2, JUN, JUND, JUP, KALRN, KANK1, KANK4, KAT2B, KAT7, KBTBD11, KCNMA1, KCNN4, KCNQ2, KCTD12, KDM4B, KDM6B, KHNYN, KIAA0040, KIAA1217, KIF11, KIF16B, KIF1A, KIF26A, KIF26B, KIF5C, KIFAP3, KLF3, KLF5, KLF6, KLF8, KLHL23, KRT16, KRT18, KRT19, KRT23, KRT7, KRT8, L2HGDH, LAMB1, LAMB2, LAMP2, LARGE2, LASP1, LATS2, LAYN, LCK, LCP1, LDHA, LEPROT, LGALS16, LGALS3, LGALS8, LGI2, LHFPL2, LHFPL4, LHFPL6, LHX5, LIFR, LIMA1, LIMCH1, LIMK2, LMBRD1, LMCD1, LMF2, LMNA, LMO3, LMOD2, LOC122539214, LPAR3, LPAR4, LPCAT2, LRATD1, LRATD2, LRCH1, LRIG1, LRP10, LRP2, LRP8, LRRC1, LRRC20, LRRC32, LRRC4, LRRC8B, LRRFIP1, LRRN4, LTBP1, LUM, LY6G6C, LYN, LYPD3, LYPD5, LYPD6, LYPD6B, MACIR, MACROH2A1, MAFB, MAFF, MAFK, MAGED1, MAGI3, MAK16, MALT1, MAML2, MAML3, MAN1A1, MAN1A2, MANBA, MAP1A, MAP3K5, MAPKBP1, MAST4, MATK, MATN2, MBD2, MBNL2, MBNL3, MCTP2, MED12L, MED13, MED15, MEGF10, MEIS1, MEIS2, MEIS3, MERTK, MET, METRN, METRNL, MFAP5, MFGE8, MFSD12, MGAT1, MGAT3, MICAL2, MICALL1, MICB, MID1, MID1IP1, MIDEAS, MITF, MLLT1, MLPH, MME, MMP14, MMP15, MMP2, MMP24OS, MOB3B, MORC4, MORN3, MPHOSPH9, MPP1, MPZL1, MRNIP, MROH1, MSMO1, MSX2, MTHFD2, MTMR10, MTR, MTUS1, MTUS2, MUC15, MX1, MXD1, MXD4, MXRA5, MXRA8, MYADM, MYBL1, MYCL, MYEF2, MYH9, MYL12B, MYL9, MYO1C, MYO5B, MYO6, MYOCD, MYOF, MYORG, NAA16, NABP1, NAGK, NALF2, NAV2, NCAN, NCOA3, NDNF, NDRG1, NEB, NECTIN1, NECTIN2, NECTIN3, NECTIN4, NEDD9, NEGR1, NEK5, NEK7, NET1, NETO2, NEURL1, NFAT5, NFE2L3, NFIL3, NFKB1, NFKBIA, NFYB, NHERF1, NHS, NHSL2, NIBAN2, NID2, NIPSNAP1, NKX3-1, NLN, NNAT, NNT, NOD1, NOG, NOS2, NOVA1, NPC2, NPNT, NPY, NQO2, NR2F2, NRIP1, NRK, NRP1, NRXN3, NTHL1, NTRK2, NUAK1, NUCB2, NUS1, OAS3, OBSL1, OLFM1, OLFML1, OLIG3, ONECUT2, OPHN1, OPN3, OPTN, OSBPL5, OSBPL9, OTUB2, OTX2, OVOL1, P2RY6, P3H2, P4HB, PACSIN2, PAICS, PAK6, PALLD, PALS1, PAPPA2, PAQR8, PARD6B, PARVA, PBX3, PCDH17, PCDH9, PCMTD1, PCSK5, PCSK9, PDCD4, PDE3A, PDE4D, PDGFRB, PDIA5, PDK1, PDK4, PDLIM2, PDZD2, PDZRN3, PEA15, PEAR1, PEDS1, PEF1, PEG10, PERP, PFAS, PFKL, PFKP, PGAP4, PGCKA1, PGF, PGK1, PGM1, PGM2L1, PHF21B, PHLDA2, PHLDB2, PHLDB3, PHOSPHO1, PHYHIPL, PI4KA, PIAS2, PICALM, PID1, PIEZO1, PIF1, PIK3CD, PIK3R1, PIM3, PIMREG, PIPOX, PITPNA, PITX1, PKN1, PKP2, PKP3, PLCB1, PLCE1, PLD3, PLEK2, PLEKHA6, PLEKHB1, PLEKHF1, PLEKHG4B, PLK2, PLOD2, PLPP2, PLPP3, PLSCR5, PLXDC2, PLXNA2, PMP22, PNPLA3, POGLUT3, POLR1B, POSTN, POU2F2, POU3F1, PPARD, PPAT, PPFIBP1, PPFIBP2, PPP1R13L, PPP1R15A, PPP1R15B, PPP1R2, PPP2R2B, PPP3CC, PPT2, PRDM14, PRICKLE2, PRKCB, PRKCE, PRKCH, PRKCZ, PRKD1, PRLR, PROX1, PRPS1, PRR15, PRR9, PRRG4, PRRT2, PRSS12, PRSS23, PRSS8, PRTG, PSAP, PSD3, PSD4, PSIP1, PSTPIP2, PTGES, PTGIS, PTN, PTPN13, PTPRE, PTPRF, PTPRG, PTPRM, PTPRZ1, PTTG1, PTTG1IP, PWWP2A, PWWP2B, PXDC1, PXN, PYCR1, RAB11FIP1, RAB11FIP5, RAB17, RAB25, RAB31, RAB3B, RAB5B, RAI14, RAMP1, RAPGEF1, RASA1, RASAL2, RASGEF1B, RASGRF2, RAX, RBFOX3, RBM47, RBMS1, RBMS2, RBMS3, RCOR1, RCOR2, RDH10, RDX, REEP1, RELN, RET, RETREG1, REXO2, RFK, RGL2, RGMA, RGMB, RGS16, RGS4, RHOB, RHOBTB1, RHOBTB2, RHOBTB3, RHOC, RHOU, RIC8B, RIMS2, RIMS4, RIN2, RIN3, RIPOR1, RIPOR2, RIPPLY3, RND2, RND3, RNF103, RNF11, RNF130, RNF149, RNF157, RNF217, RNF43, RNH1, RPP25, RPS6KA4, RRAGD, RRAS, RRBP1, RREB1, RRP1B, RTL5, RTN2, RUNX1, RUNX1T1, RYR2, S100A10, S100A11, S100A13, S100A16, S100A6, S100P, SALL1, SALL2, SALL3, SALL4, SAMD4A, SAMHD1, SAT1, SATB1, SBDS, SBK1, SCAMP2, SCARA3, SCD, SCG5, SCML4, SCPEP1, SCUBE3, SCYL1, SDC1, SDC3, SDC4, SDCBP, SDCCAG8, SDK1, SEC61A1, SECISBP2L, SELENOM, SEMA3C, SEMA5A, SEMA6B, SEMA7A, SEPTIN3, SEPTIN8, SEPTIN9, SERINC2, SERPING1, SERTAD1, SERTAD2, SERTAD4, SESN2, SESN3, SETBP1, SETD7, SFRP2, SGK1, SGPP1, SH2D4A, SH3BGRL2, SH3BP5, SH3GLB2, SH3KBP1, SH3YL1, SHISA9, SIAH2, SIN3B, SIPA1L2, SIRAL2, SIRT2, SIRT7, SIX3, SKAP2, SLC12A2, SLC12A4, SLC13A4, SLC15A1, SLC16A6, SLC19A1, SLC20A2, SLC22A23, SLC22A5, SLC23A2, SLC27A6, SLC2A1, SLC2A11, SLC2A8, SLC30A2, SLC35B3, SLC35D2, SLC35F2, SLC35F6, SLC36A4, SLC38A1, SLC38A5, SLC3A2, SLC40A1, SLC43A2, SLC49A4, SLC4A7, SLC5A6, SLC6A8, SLC7A2, SLC7A4, SLC7A5, SLC7A7, SLC9A1, SLCO1A2, SLCO2A1, SLCO5A1, SLFN5, SLIT2, SLIT3, SLK, SLN, SMAGP, SMARCA2, SMIM24, SMPD1, SMTNL2, SMYD1, SNAI2, SNAP29, SNX14, SOCS3, SOCS6, SOD3, SORBS2, SORBS3, SOS2, SOWAHA, SOWAHC, SOX11, SOX2, SOX21, SOX7, SOX9, SP110, SP140L, SP4, SP6, SP8, SPAG17, SPARC, SPATS2L, SPC25, SPHK1, SPINT1, SPINT2, SPIRE2, SPNS2, SPOCK1, SPOPL, SPP1, SPPL2A, SPPL3, SPSB1, SPSB4, SPTAN1, SPTLC3, SQSTM1, SRC, SS18L2, SSH1, SSTR2, ST3GAL1, ST3GAL6, ST6GAL1, STAP2, STARD10, STARD13, STARD9, STAT1, STAT2, STAT6, STC1, STK10, STK33, STK40, STOM, STRA6, STS, STX17, STX5, SUCO, SULF2, SUN2, SUSD2, SVEP1, SVIL, SYBU, SYDE2, SYNGR3, SYNJ1, SYNJ2, SYNPO2, SYT1, SYT11, SYT2, SYT7, SYTL5, SYVN1, TAC3, TACC1, TACSTD2, TAGLN, TAGLN2, TANC1, TANC2, TANK, TAPBP, TAX1BP3, TBC1D1, TBC1D16, TBC1D2, TBC1D20, TBC1D5, TBCA, TBL1X, TBX15, TBX2, TBX3, TCAF1, TCEAL9, TCIM, TDRP, TEAD1, TEAD3, TENM4, TENT5A, TERF1, TES, TET1, TET2, TFAP2A, TFAP2B, TFAP2C, TFAP4, TFCP2L1, TFEB, TFPI, TFPI2, TGFBI, TGFBR2, TGFBR3, TGM2, THBS1, THBS2, THEM4, THRB, THSD7A, TIMP3, TINAGL1, TINCR, TJP2, TLCD2, TLCD3B, TLCD4, TLE4, TLN2, TMBIM1, TMC6, TMCC3, TMED5, TMEM106C, TMEM115, TMEM120A, TMEM132E, TMEM150C, TMEM154, TMEM177, TMEM179B, TMEM38A, TMEM51, TMEM54, TMEM88, TMEM92, TMSB15A, TMT1A, TMTC2, TMX4, TNC, TNFAIP1, TNFAIP2, TNFAIP3, TNFRSF19, TNFRSF1B, TNFRSF21, TNFSF15, TNNI3, TNNT1, TNNT2, TNS3, TOM1, TOM1L2, TOP1, TOX3, TPD52L1, TPM1, TRAK1, TREM1, TRIB3, TRIL, TRIM55, TRIM65, TRIM71, TRIML2, TRIOBP, TRPV2, TSC22D2, TSPAN15, TSPAN5, TTC3, TTC7B, TTYH1, TUBA1A, TUBA4A, TUBB2A, TUBB2B, TUFT1, TUT7, UBALD2, UBASH3B, UBE2J1, UBL3, UCHL1, ULK1, UNC5C, UNG, UPK2, UPP1, USO1, USP12, USP25, USP40, USP43, USP53, USP9X, UTF1, VAMP8, VASN, VAT1L, VGLL1, VPS28, VRTN, VSIG10, VSIR, VSNL1, VSTM2L, VTCN1, VWA5A, WASF3, WBP1L, WDR45, WDR86, WFDC2, WHAMM, WIPF1, WIPF3, WIPI1, WLS, WNK3, WNT5A, WNT6, WSCD1, WWC1, WWC3, WWTR1, XAGE2, YAF2, YAP1, YBX2, YIPF2, YIPF3, YPEL2, YPEL3, YPEL5, YY1AP1, ZBED6, ZBTB24, ZBTB3, ZBTB40, ZBTB7C, ZDHHC14, ZDHHC5, ZFHX2, ZFHX3, ZFP36L1, ZIC2, ZIC5, ZMIZ1, ZNF101, ZNF280B, ZNF398, ZNF423, ZNF44, ZNF440, ZNF48, ZNF503, ZNF580, ZNF611, ZNF641, ZNF703, ZNF704, ZNF706, ZNF750, ZNF770, ZNF814, ZNF83, ZNF850, ZSWIM8, ZYG11A, ZZEF1
